Paper: PMC4618338
Gene lists read by software from the paper's tables and supplementary files (Rummagene). Names were converted to human gene symbols, whatever the organism studied; row order is not kept.

Column: pcbi.1004553.s022.xlsx-RNAi_validation_screens_results-Unnamed_4
Caption: **S8**  Detailed results of the RNAi validation screens.(XLSX)  Click here for additional data file
Genes (171): HSPA5, NRBP1, NAP1L1, RAI14, RPS6KC1, MAST2, PRKCH, PPP1R16B, PLAAT4, TDRD7, ESR1, LONRF1, RUVBL2, CDK2, DTX3L, BTAF1, PRKD3, NOLC1, SUPT4H1, IPO5, PTBP1, EIF4A2, TRIB1, N4BP1, PRDX4, PIM3, HSPA4, DDX50, RBM23, SAMD9L, SMAD3, CDK11B, RIPK4, SNW1, MYH9, EP300, PLSCR1, MAP4K4, HIPK2, RPS6KB1, IARS1, DICER1, RUSC2, CHEK2, COPA, CHD4, APOL6, ANKRD28, XAF1, HNRNPA3, NUP98, ZBTB25, CASK, MAST4, TP53BP2, TCP1, VRK2, NUP62, YWHAZ, STRIP2, ROCK2, FUS, SP1, ZCCHC7, ZBTB1, PRKCQ, MAPRE1, TNPO1, STK38, KHNYN, MT1F, SMAD2, TRIM38, PRP4K, SPAG9, PKN3, HNRNPU, SH3KBP1, G3BP1, C6orf58, USP11, CDK8, PSMA3, ZFP36, UBE2L6, BTRC, TSN, RNF114, MAPK6, CDC37, RASA1, ZNF385A, ARHGEF7, CUL1, MAP4K5, SET, SMC4, SOD2, SMARCC1, G3BP2, PPP1CB, PRKACB, PDCD11, SRPK1, TGM2, SLK, TJP2, SDCCAG8, SAMD9, UBR5, DLG1, MAPKAPK5, HSPA9, TRIO, PPP1R18, MAP3K11, PPP1R15A, VCP, DDX5, PARP12, FBXW11, LAMB3, APOL3, TRIM14, BAG2, EZR, WASHC4, NCOA3, HDAC3, PRKACA, PDPK1, UBE2D1, WARS1, PRKCI, CDK16, PPP4R3A, ST3GAL1, TRIM6, GCA, DUSP6, TNIK, PAK3, ANKRD12, E2F3, PAK2, PKN2, PRKD1, HSPA6, RDX, LGALS3BP, SRCAP, SMARCA5, DNAJB5, PRKCZ, ZNF646, LAP3, IDO1, SH3RF3, DDX17, MKNK2, LONRF2, NONO, PDLIM1, SHC1, RAG1, TRIM31, PRKCB, CSNK2A1, CLDN1, CSNK2A2, HNRNPC
